Paper: PMC8431908
Source: Rummagene, which extracts columns of genes from supplementary tables. Genes are given as human symbols even where the study used another organism, and not in the table's order.

Column: 12916_2021_2087_MOESM2_ESM.xlsx-S4-Unnamed_11
Caption: quality control were performed to identify and record signals for 340 known lipids in 566**2**  Additional file 2. Supplementary Tables 1-18
Genes (43): APOA5, APOC1, APOE, AQP9, BUD13, CERS4, CETP, CNOT3, DOCK6, DOCK7, ELOVL2, FADS1, FADS2, FADS3, FEN1, GAL3ST1, GCKR, LIPC, LPL, MBOAT7, MLXIPL, MMD, MYRF, NTAN1, PDXDC1, PKD2L1, PNPLA3, PPP2R5E, PRPF31, RRN3, SGPP1, SPTLC3, SYNE2, TFPT, TMC4, TMEM229B, TMEM258, TSEN34, UGT8, USP1, WDR89, ZNRF3, ZPR1

Column: 12916_2021_2087_MOESM2_ESM.xlsx-S4-Unnamed_12
Caption: quality control were performed to identify and record signals for 340 known lipids in 566**2**  Additional file 2. Supplementary Tables 1-18
Genes (17): ANGPTL3, CERS4, CETP, DOCK6, GAL3ST1, GCKR, LIPC, LPL, MBOAT7, MLXIPL, MMD, PNPLA3, SCD, SGPP1, SPTLC3, UGT8, XBP1

Column: 12916_2021_2087_MOESM2_ESM.xlsx-S5-Unnamed_11
Caption: quality control were performed to identify and record signals for 340 known lipids in 566**2**  Additional file 2. Supplementary Tables 1-18
Genes (33): APOA5, APOC1, APOE, AQP9, BUD13, CERS4, CETP, DOCK6, DOCK7, ELOVL2, FADS1, FADS2, GAL3ST1, GCKR, LIPC, LPL, MBOAT7, MLXIPL, MMD, MYRF, NTAN1, PDXDC1, PKD2L1, PNPLA3, RRN3, SGPP1, SPTLC3, TMC4, TMEM229B, TMEM258, UGT8, ZNRF3, ZPR1

Column: 12916_2021_2087_MOESM2_ESM.xlsx-S5-Unnamed_12; 12916_2021_2087_MOESM2_ESM.xlsx-S9-Unnamed_8
Caption: quality control were performed to identify and record signals for 340 known lipids in 566**2**  Additional file 2. Supplementary Tables 1-18
Genes (19): ANGPTL3, ANGPTL8, CERS4, CETP, ELOVL2, GAL3ST1, GCKR, LIPC, LPL, MBOAT7, MLXIPL, PAQR9, PCTP, PNPLA3, SCD, SGPP1, SPTLC3, UGT8, XBP1

Column: 12916_2021_2087_MOESM2_ESM.xlsx-S6-Unnamed_11; 12916_2021_2087_MOESM2_ESM.xlsx-S16-Unnamed_7
Caption: quality control were performed to identify and record signals for 340 known lipids in 566**2**  Additional file 2. Supplementary Tables 1-18
Genes (89): ABHD3, ABO, AGPAT1, ANGPTL4, APOA4, APOA5, APOB, APOC1, APOC3, APOE, AQP9, BEST1, BMERB1, BUD13, CEACAM16, CERS4, CETP, CNOT3, CSF3, CYP39A1, CYP4F2, CYP7A1, DAGLA, ELOVL2, ESCO1, ESR2, FADS1, FADS2, FADS3, FEN1, FTH1, GCKR, GREB1L, GSDMA, HLA-DQA1, HNF1A, IFT172, LDAH, LIPC, LIPG, LPL, MBOAT7, MLXIPL, MOGAT2, MPV17L, MTHFD1, MYCL, MYRF, NECTIN2, NOTCH4, NRBP1, NTAN1, PAFAH1B2, PARN, PCSK9, PDXDC1, PEMT, PKD2L1, PLEKHH1, PNLIPRP2, PNPLA3, PPM1G, PPT2, PSMD3, RAB3IL1, RRN3, SAMM50, SCD, SGPP1, SIK3, SLCO1A2, SLCO1B1, SMIM13, SNRPD1, SPMIP5, SPTLC3, SYNE2, SYT7, TBL2, TLCD4, TM6SF2, TMC4, TMEM229B, TMEM258, TMEM86B, TNXB, UVRAG, WDR89, ZPR1

Column: 12916_2021_2087_MOESM2_ESM.xlsx-S8-Unnamed_13
Caption: quality control were performed to identify and record signals for 340 known lipids in 566**2**  Additional file 2. Supplementary Tables 1-18
Genes (37): APOA1, APOA4, APOA5, APOC1, APOC3, BEST1, BUD13, CERS4, CILP2, DAGLA, DOCK4, ELOVL2, FADS1, FADS2, FADS3, FEN1, GATAD2A, HAPLN4, LIPC, LPGAT1, LPL, MAU2, MFSD2A, MYCL, MYRF, NTAN1, PBX4, PKD2L1, RAB3IL1, RRN3, SGPP1, SIK3, SPTLC3, SUGP1, TM6SF2, TMEM258, ZPR1

Column: 12916_2021_2087_MOESM2_ESM.xlsx-S8-Unnamed_14
Caption: quality control were performed to identify and record signals for 340 known lipids in 566**2**  Additional file 2. Supplementary Tables 1-18
Genes (9): CERS4, DOCK4, ELOVL2, LIPC, LPGAT1, LPL, PKD2L1, SGPP1, SPTLC3

Column: 12916_2021_2087_MOESM2_ESM.xlsx-S9-Unnamed_7
Caption: quality control were performed to identify and record signals for 340 known lipids in 566**2**  Additional file 2. Supplementary Tables 1-18
Genes (29): ALDH1A2, APOA5, APOC1, APOE, BUD13, CERS4, CETP, DOCK6, DOCK7, ELOVL2, FADS2, GAL3ST1, GCKR, LPL, MBOAT7, MLXIPL, MMD, PAQR9, PDXDC1, PKD2L1, PNPLA3, SGPP1, SPTLC3, TMC4, TMEM229B, TMEM258, UGT8, ZNRF3, ZPR1

Column: 12916_2021_2087_MOESM2_ESM.xlsx-S10-Unnamed_4
Caption: quality control were performed to identify and record signals for 340 known lipids in 566**2**  Additional file 2. Supplementary Tables 1-18
Genes (32): ALDH1A2, APOA5, APOC1, APOE, BUD13, CERS4, CETP, DOCK6, DOCK7, ELOVL2, FADS2, GAL3ST1, GCKR, LPL, MBOAT7, MLXIPL, MMD, MYRF, NTAN1, PAQR9, PDXDC1, PKD2L1, PNPLA3, RRN3, SGPP1, SPTLC3, TMC4, TMEM229B, TMEM258, UGT8, ZNRF3, ZPR1

Column: 12916_2021_2087_MOESM2_ESM.xlsx-S10-Unnamed_5
Caption: quality control were performed to identify and record signals for 340 known lipids in 566**2**  Additional file 2. Supplementary Tables 1-18
Genes (32): ANGPTL8, APOA5, APOC1, APOE, AQP9, BLOC1S2, BUD13, C22orf31, FADS1, FBN3, FNDC4, HERPUD1, HLF, INTS10, ISM1, LIPC, MBOAT7, MYRF, NDST4, NTAN1, PDXDC1, PLEKHH1, SAMM50, SEC14L6, SLC18A1, SMIM13, SYNE2, TMC4, TMEM258, U2SURP, VPS37D, ZPR1

Column: 12916_2021_2087_MOESM2_ESM.xlsx-S10-Unnamed_6
Caption: quality control were performed to identify and record signals for 340 known lipids in 566**2**  Additional file 2. Supplementary Tables 1-18
Genes (30): ADAM10, ANGPTL3, APOA5, AQP9, ATP6V1B2, BUD13, CD320, ERVFRD-1, FADS3, FEN1, IFT172, INTS10, KANK2, KREMEN1, LENG1, LIPC, NLRC5, NTAN1, PCOLCE2, PES1, PIGH, PNPLA5, RRN3, SCD, SLC18A1, STXBP4, TASP1, TBL2, TOMM40, WDR89

Column: 12916_2021_2087_MOESM2_ESM.xlsx-S11-Unnamed_5
Caption: quality control were performed to identify and record signals for 340 known lipids in 566**2**  Additional file 2. Supplementary Tables 1-18
Genes (11): ABHD1, ELOVL2, GAL3ST1, LPL, MBOAT7, OGFOD1, PAFAH1B2, SCD, SGPP1, SPTLC3, UGT8

Column: 12916_2021_2087_MOESM2_ESM.xlsx-S11-Unnamed_7
Caption: quality control were performed to identify and record signals for 340 known lipids in 566**2**  Additional file 2. Supplementary Tables 1-18
Genes (10): ANGPTL3, ANGPTL4, BAZ1B, CHRNE, DNAJC5G, HIF1AN, LIPC, LPL, PIGH, TTC28

Column: 12916_2021_2087_MOESM2_ESM.xlsx-S12-Unnamed_5; 12916_2021_2087_MOESM2_ESM.xlsx-S12-Unnamed_6
Caption: quality control were performed to identify and record signals for 340 known lipids in 566**2**  Additional file 2. Supplementary Tables 1-18
Genes (12): APOA5, FADS1, FADS2, GAL3ST1, GCKR, MBOAT7, MYRF, NTAN1, PDXDC1, TMC4, TMEM258, ZPR1

Column: 12916_2021_2087_MOESM2_ESM.xlsx-S13-Unnamed_4; 12916_2021_2087_MOESM2_ESM.xlsx-S13-Unnamed_5
Caption: quality control were performed to identify and record signals for 340 known lipids in 566**2**  Additional file 2. Supplementary Tables 1-18
Genes (10): ALDH1A2, APOC1, APOE, DOCK6, LPL, MBOAT7, NTAN1, PDXDC1, PNPLA3, TMC4

Column: 12916_2021_2087_MOESM2_ESM.xlsx-S13-Unnamed_11; 12916_2021_2087_MOESM2_ESM.xlsx-S13-Unnamed_12
Caption: quality control were performed to identify and record signals for 340 known lipids in 566**2**  Additional file 2. Supplementary Tables 1-18
Genes (8): ALDH1A2, ANGPTL8, APOE, LPL, NTAN1, PNPLA3, SAMM50, TMC4

Column: 12916_2021_2087_MOESM2_ESM.xlsx-S14-Unnamed_4; 12916_2021_2087_MOESM2_ESM.xlsx-S14-Unnamed_5
Caption: quality control were performed to identify and record signals for 340 known lipids in 566**2**  Additional file 2. Supplementary Tables 1-18
Genes (22): CERS4, DOCK7, FADS1, FADS2, FADS3, LIPC, LPL, MBOAT7, MLXIPL, NPIPA1, NPIPA2, NPIPA5, NRBP1, NTAN1, PDXDC1, SAMM50, SCD, SPTLC3, TCN2, TMC4, TMEM229B, TMEM258

Column: 12916_2021_2087_MOESM2_ESM.xlsx-S17-Unnamed_11
Caption: quality control were performed to identify and record signals for 340 known lipids in 566**2**  Additional file 2. Supplementary Tables 1-18
Genes (140): ABCA1, ABCA8, ABCB11, ABCG8, ABO, AFF1, AKR1C4, ANGPTL4, ANXA9, APOB, APOC1, AQP9, ARL15, ASAP3, ASGR1, ATG7, ATXN2, BANF2, BRCA2, C20orf173, CCDC93, CELSR2, CEP68, CHLSN, CMIP, CMTM6, COBLL1, CSNK1G3, CYP26A1, DAGLB, DNAH11, DNAJC13, DOCK6, DOCK7, DOK7, DTNBP1, EHBP1, ERLIN1, EVI5, F2, FADS1, FAM117B, FAM13A, FCGR2A, FPR3, FRMD5, FTO, FUT2, GALNT2, GCKR, GPAM, GSK3B, HBS1L, HERPUD1, HLA-C, HLA-DRA, HMGCR, HNF1A, HNF4A, HPR, INSR, IRF2BP2, JMJD1C, KCNK5, KLF14, KPNB1, LDLR, LIPG, LPL, MACO1, MAFB, MET, METTL25B, MMAB, MOGAT2, MON1A, MPP3, MSL2, MTMR3, NAT2, NBEAL2, NPC1L1, NYNRIN, OR4C46, PABPC4, PCIF1, PCNX3, PCSK9, PDXDC1, PEPD, PGS1, PHC1, PHLDB1, PIGV, PINX1, PLA2G6, PLEC, PMAIP1, PNPLA3, PPARA, PROX1, PSKH1, PXK, R3HDM2, RAB3GAP1, RAF1, RMI2, RSPO3, SBNO1, SCARB1, SERPINF2, SLC22A1, SMIM20, SNX13, SOX17, SPDEF, SPMIP7, SPTY2D1, ST3GAL4, STAB1, STARD3, STX4, SUGP1, TBL2, TIMD4, TMEM176A, TOM1, TOP1, TPM1, TRIB1, TRPS1, TTC39B, UBE2L3, UBXN2B, UGT1A1, VEGFA, VLDLR, ZBTB42, ZNF648, ZPR1

Column: 12916_2021_2087_MOESM2_ESM.xlsx-S18-Unnamed_8
Caption: quality control were performed to identify and record signals for 340 known lipids in 566**2**  Additional file 2. Supplementary Tables 1-18
Genes (15): ANGPTL8, CERS4, CETP, ELOVL2, GAL3ST1, LIPC, LPL, MBOAT7, MLXIPL, PAQR9, PNPLA3, SCD, SGPP1, UGT8, XBP1
